Paper: PMC12969340
Gene lists read by software from the paper's tables and supplementary files (Rummagene). Names were converted to human gene symbols, whatever the organism studied; row order is not kept.

Column: mmc4.xlsx-Sheet1-targentScan
Genes (1327): A1BG, AAGAB, ABCA1, ABHD18, ABL2, ABRAXAS2, ACO1, ACSS3, ACTBL2, ACTN2, ACVR1C, ACVR2B, ADAM10, ADAM19, ADAM23, ADAMTS5, ADCYAP1, ADGRG2, ADGRL2, ADNP, ADRA2A, ADRA2B, AEBP2, AFDN, AFF1, AFF3, AGO2, AGO3, AKAP12, ALAS1, ALDH1A2, ALDH1L2, AMBRA1, AMER1, AMMECR1, ANKFY1, ANKHD1, ANKRD17, ANKRD50, ANKRD52, ANO4, ANTXR2, ANXA2, AP1AR, AP1S1, APAF1, APPBP2, ARHGAP20, ARHGAP27, ARHGEF5, ARID3B, ARL6IP1, ARL8B, ARNT, ARNT2, ARPP19, ARSB, ASAH2, ASAH2B, ASAP1, ASF1A, ASXL3, ATMIN, ATP11B, ATP11C, ATP6V1B2, ATP6V1C1, ATP6V1E1, ATRN, ATXN1, ATXN3, ATXN7, ATXN7L3, ATXN7L3B, AUH, AUTS2, AZI2, AZIN1, B3GALT2, B3GNT5, BACH2, BAZ2B, BBX, BCL2, BCL9L, BCLAF1, BET1, BICD2, BLCAP, BLOC1S2, BLOC1S5, BLTP1, BLTP3B, BMP2K, BMPR1A, BMPR2, BNC2, BNIP2, BNIP3L, BORA, BRWD1, BTAF1, BTBD7, BTBD8, BTLA, C18orf54, C1QL3, C2orf69, C3orf52, C6orf62, C8orf58, CA2, CACUL1, CADM1, CADM2, CADM3, CALCR, CALCRL, CAMK2N1, CAMSAP2, CAPN6, CAPRIN1, CASD1, CASK, CASP7, CBFA2T2, CBFA2T3, CBLB, CBLN1, CBX5, CCAR1, CCDC171, CCDC6, CCDC68, CCDC71L, CCDC82, CCL22, CCL7, CCM2, CCN4, CCND1, CCNF, CCNG1, CCNH, CCNL2, CCNT2, CCSAP, CCZ1, CD163, CDC23, CDC40, CDC6, CDK13, CDK17, CDKN2AIP, CDS2, CEBPA, CELF1, CELF2, CEMIP2, CEP128, CEP15, CEP20, CEP350, CEP63, CEP85L, CERT1, CFAP36, CFDP1, CFL2, CGGBP1, CHD7, CHL1, CHST10, CHST11, CHST15, CHST3, CHST7, CHSY3, CHUK, CIB2, CILK1, CIPC, CKAP4, CLCN3, CLCN6, CLDN12, CLDN14, CLEC1A, CLK3, CLK4, CMIP, CNN2, CNNM2, CNOT2, CNOT6L, CNR1, COG3, COL11A2, COL27A1, COL4A1, COL4A4, COL6A1, COLEC10, COLQ, COX15, COX16, CPD, CPEB2, CPEB3, CPEB4, CPLANE1, CPOX, CPSF4, CREBBP, CREBZF, CREG2, CRISPLD1, CRK, CRLF3, CRTAP, CS, CSE1L, CSGALNACT2, CSNK1G1, CSNK1G3, CSNK2A1, CSNK2A2, CSRNP2, CTCF, CTNNBIP1, CTNND2, CTTNBP2NL, CTXN2, CUL3, CXCL12, CXCL5, CYB561D1, CYB5R1, CYBRD1, DAB2IP, DACH1, DAPK1, DCBLD2, DCHS2, DCP2, DCUN1D1, DCUN1D3, DCUN1D5, DDX4, DDX5, DENND5A, DEPDC1, DGKE, DHRS11, DHX15, DIO2, DIP2C, DIRAS2, DLD, DLG2, DLGAP1, DLGAP2, DLX1, DMBX1, DMXL1, DNAJB4, DNAJB5, DNAJC11, DNAJC15, DNAJC25-GNG10, DNAJC30, DNAJC6, DNM3, DNMT3A, DOCK3, DOCK7, DOK6, DPP10, DTNA, DUSP5, DYRK1A, DYRK2, DZIP1, EBF1, EBF3, EDARADD, EDNRA, EEA1, EFNA5, EGLN1, EGLN2, EGR1, EGR3, EIF1, EIF3A, EIF3M, EIF4E3, EIF4EBP2, EIF4ENIF1, ELAVL4, ELF2, ELF4, ELF5, ELK3, ELL2, ELOA, ELOVL3, ELOVL6, EML4, EML5, EMSY, ENAH, ENC1, ENPP5, ENTPD5, EOGT, EOMES, EPAS1, EPC1, EPG5, EPHB2, EPN1, EPN2, EPS15, ERBB4, ERBIN, ERLIN2, ERO1A, ERO1B, ESRP1, ESRRG, ETFBKMT, ETNK1, ETV1, EXOC3L4, EXOC5, EXOC8, EXT1, EYA1, FAM107B, FAM114A2, FAM117B, FAM178B, FAM222B, FAM234B, FAS, FAXDC2, FBN1, FBN2, FBXL14, FBXL17, FBXO10, FBXO11, FBXO28, FBXO32, FBXO33, FGD4, FGF14, FGF2, FIGN, FILIP1, FKBP5, FKBP7, FMR1, FNBP1L, FNIP1, FNIP2, FOSB, FOXA1, FOXB1, FOXK1, FOXL2, FOXN2, FOXO4, FOXP2, FRA10AC1, FRAT1, FRAT2, FREM1, FRK, FRMD5, FRMPD4, FSTL4, FTO, FUBP3, FUCA1, FUNDC2, FUT4, FUT9, FYB1, FYB2, FZD4, FZD5, G3BP2, GAB1, GABRB1, GABRB2, GABRB3, GALNT1, GALNT12, GAP43, GAPVD1, GAS2L3, GBP1, GCA, GCC1, GCNT2, GCNT4, GGCX, GGNBP2, GHITM, GHR, GJA1, GJA9, GLB1L3, GLCE, GLYCTK, GLYR1, GMFB, GMPS, GNG10, GNG2, GNPDA1, GOLPH3L, GPBP1, GPC4, GPC6, GPR135, GPR22, GPR75, GPRC5B, GPSM1, GRAP2, GREM1, GREM2, GRK2, GRK5, GRM5, GSK3B, GTPBP10, GXYLT1, HAPLN1, HARBI1, HAS2, HAUS6, HDAC7, HDX, HEATR5A, HELZ, HEPHL1, HEXIM1, HHIP, HIC1, HIF1AN, HIPK2, HIPK3, HIVEP2, HM13, HMGA2, HMGB2, HMGN2, HNF4G, HNRNPA2B1, HNRNPU, HOOK2, HOXA1, HOXA11, HOXA3, HOXB4, HOXB5, HOXC11, HOXD10, HS6ST2, HS6ST3, HSP90B1, HSPA12A, HSPA13, HSPH1, HTR2A, HTR2C, HYCC2, ICMT, ID4, IDH1, IGDCC3, IGSF10, IGSF8, IKZF3, IL11, IL12B, IL17RD, IL1RAP, IL1RAPL1, IL21R, IL6R, INO80D, INPP5A, INTS6, INTU, IPCEF1, IPMK, IPO5, IPPK, IRF1, IRF2, ISCA2, ISL1, ISM1, ITGA1, JADE1, JAG1, JAK1, JAM3, JARID2, JAZF1, JCAD, JMJD1C, KBTBD8, KCNB1, KCNH1, KCNIP4, KCNJ15, KCNK1, KCNK3, KCNK5, KCTD16, KDM4A, KDM6A, KDM7A, KIAA0753, KIAA1958, KIF1C, KITLG, KLF10, KLF3, KLHDC2, KLHL15, KLHL28, KLHL5, KMT2D, KMT5A, KPNA1, KPNA3, KPNA4, KPNA5, KPNB1, KSR1, LAMP1, LARP4B, LASP1, LBR, LDB2, LGALS8, LGSN, LHFPL2, LHX4, LIMK2, LIN28B, LIPH, LMAN2, LMNB1, LMOD3, LONRF3, LPAR1, LPGAT1, LPP, LRAT, LRCH1, LRCH2, LRIG1, LRIG2, LRP5, LRRC31, LRRC4, LSAMP, LYPLA1, LZTFL1, M6PR, MAB21L2, MACF1, MADD, MAF, MAGEB10, MAGI1, MAGOHB, MAML1, MAML2, MAP1B, MAP3K1, MAP3K21, MAP3K3, MAP3K5, MAP3K9, MAP4K4, MAP7, MAP7D1, MAPK1IP1L, MAPRE1, MAPRE2, MARCKS, MARCKSL1, MARK1, MAT2A, MATN1, MBD5, MBTD1, MCFD2, MCM3AP, MDFI, MDFIC, MED12L, MED13L, MED14, MED28, MEF2A, MEF2C, MEFV, MEIS1, MEIS2, MELK, MEPCE, MET, MFHAS1, MGAT3, MIA2, MICU3, MIDN, MIGA1, MINPP1, MITF, MKX, MMGT1, MMS19, MOGS, MON2, MORC4, MPHOSPH9, MPP2, MRC1, MRC2, MSI1, MSL2, MSMO1, MTCL3, MTF1, MTMR10, MTMR9, MTSS1, MUC19, MYCBP, MYCT1, MYH1, MYH2, MYH4, MYL12B, MYNN, MYO6, MYO9A, N4BP1, N4BP2L1, NAA15, NAA38, NAA50, NACC1, NACC2, NADK2, NAP1L1, NAP1L5, NCBP1, NCBP3, NCKAP1, NCOA1, NCOA2, NCOA6, NDC1, NDFIP2, NDRG4, NDST1, NDUFA3, NDUFA5, NDUFC1, NEDD4, NEDD4L, NEGR1, NEK6, NEK7, NETO1, NEU1, NFIA, NFIB, NFIX, NISCH, NKAP, NKX3-2, NLGN1, NLGN4X, NLK, NOL4, NOL4L, NOVA2, NPC2, NPEPPS, NPR3, NR2C1, NR6A1, NRGN, NRK, NRP2, NRXN1, NRXN3, NSD2, NT5DC3, NUAK1, NUAK2, NUCKS1, NUDCD2, NUDT10, NUDT21, NUDT3, NUFIP2, NUP50, NUS1, NXF1, OBI1, OGFRL1, OLA1, ORMDL1, OSBPL8, OTP, OTUB1, OTUD4, OXSR1, OXTR, PAG1, PAK2, PAK3, PAK6, PALD1, PALLD, PALS1, PAPOLG, PAQR9, PARD6B, PARD6G, PAX9, PBRM1, PBX1, PCDH17, PCDH19, PCDHA1, PCDHA10, PCDHA11, PCDHA12, PCDHA13, PCDHA2, PCDHA3, PCDHA4, PCDHA5, PCDHA6, PCDHA7, PCDHA8, PCDHA9, PCDHAC1, PCDHAC2, PCF11, PCK2, PCLO, PCNP, PDCD4, PDCL3, PDE3A, PDE3B, PDE4B, PDE7A, PDE8B, PDGFA, PDIA6, PDK4, PDPK1, PDXDC1, PFKFB4, PGR, PGRMC2, PHACTR2, PHF19, PHF21B, PHLDA1, PHYHIPL, PICALM, PIGS, PIGX, PIK3C2A, PIK3CB, PIK3R3, PIP4K2B, PITPNA, PITPNC1, PJA1, PKDCC, PKDREJ, PKIA, PKNOX1, PKP2, PKP4, PLA2R1, PLAG1, PLCG2, PLCXD3, PLEKHA3, PLEKHF2, PLEKHH2, PLPBP, PLXNC1, PMAIP1, PNMA1, PNMA2, PNMA8A, PNRC1, PNRC2, POGZ, POLR1E, POM121C, POP1, POU2F1, POU4F2, POU6F2, PPARGC1A, PPIF, PPL, PPM1A, PPM1D, PPM1K, PPP1CB, PPP1R12A, PPP1R13B, PPP1R16B, PPP2R5E, PPP3CA, PPP4R3B, PPP6C, PRDM1, PRDM10, PRDX3, PRELID2, PRKCE, PRKD3, PRMT6, PROK2, PRP4K, PRPF40A, PRPS1, PRR13, PRR14L, PRRC2B, PRRG1, PRRG4, PRSS35, PSD3, PTEN, PTGER4, PTGFR, PTGR2, PTK2B, PTP4A2, PTPN11, PTPN14, PTPN4, PTPRG, PURA, PURB, PWWP2A, PXDN, PYGO1, QKI, QSER1, RAB11FIP2, RAB35, RAB39B, RAB3C, RAB8B, RAD17, RAD21, RAD23B, RAD9B, RAI14, RALYL, RAP1A, RAP1B, RAP2B, RAPGEF2, RASA2, RBL2, RBM12B, RBM18, RBM25, RBM27, RBM45, RBM47, RBPMS2, RCHY1, RCN1, RCOR1, RDH10, REEP1, RELCH, REPS2, RETREG2, RETREG3, RFFL, RGS8, RIC1, RIMKLA, RIPK4, RNF141, RNF150, RNF214, RNF38, RNF43, RNF7, ROBO1, ROBO2, RORA, RPIA, RPRD2, RPS6KA3, RPTOR, RRAS2, RRP15, RSBN1, RSBN1L, RTCB, RTF1, RUFY2, RUNX1, RUNX1T1, RUNX2, RXRG, RYBP, S100PBP, SAFB, SAFB2, SALL2, SATB1, SATB2, SBNO1, SCAI, SCN2A, SCRG1, SDCBP, SDHD, SEC14L1, SEC23IP, SEC24A, SEC31B, SEH1L, SELENOI, SEM1, SEMA4B, SEMA6D, SEPHS1, SEPSECS, SEPTIN11, SEPTIN3, SERINC3, SERINC5, SERTAD4, SESN2, SESN3, SETD1B, SETD2, SETX, SFRP4, SFT2D1, SFT2D3, SFXN5, SGIP1, SGK1, SH2B3, SH3BGR, SH3BP5, SH3PXD2A, SHB, SHH, SHROOM2, SIK2, SIM2, SIPA1L1, SIRPA, SIX1, SIX2, SIX4, SLC12A2, SLC16A10, SLC16A2, SLC16A6, SLC1A1, SLC1A3, SLC22A23, SLC25A16, SLC25A24, SLC25A36, SLC25A4, SLC25A40, SLC25A53, SLC28A3, SLC2A4RG, SLC30A1, SLC30A9, SLC36A2, SLC38A1, SLC39A10, SLC4A4, SLC5A3, SLC6A14, SLC6A2, SLC71A1, SLC7A1, SLC7A6OS, SLC8A1, SLC9A7, SLF1, SLFN12, SLFN12L, SLIT1, SMAD3, SMAD5, SMARCC1, SMC1A, SMIM18, SMS, SMURF2, SNAP29, SNRPC, SNX22, SNX27, SNX30, SNX5, SNX6, SOCS6, SOWAHC, SOX11, SOX5, SOX6, SP1, SPCS2, SPHKAP, SPICE1, SPIN1, SPOCK1, SPOPL, SPRING1, SPRY1, SPRY2, SPSB4, SPTSSB, SREK1IP1, SRGAP1, SRGAP3, SRPK1, SRPK2, SRRM4, SS18L1, SS18L2, SSBP2, ST7L, ST8SIA1, STARD3NL, STAT1, STAT5A, STAT5B, STAU2, STIM2, STK32A, STK35, STK38L, STK4, STON2, STOX2, STRIP2, STRN, STRN3, STT3B, STX12, STX17, STXBP5, STXBP6, SUCO, SV2A, SWT1, SYNGAP1, SYNJ1, SYS1, SYT4, TAB2, TAB3, TACR3, TADA1, TADA2A, TAL2, TANC2, TANGO2, TAOK1, TAOK3, TARDBP, TAX1BP1, TBC1D12, TBC1D15, TBC1D30, TBC1D9, TBR1, TCF24, TEAD1, TECPR1, TENM1, TENM4, TENT4B, TENT5A, TENT5C, TET2, TET3, TFPI2, TFRC, TGFA, TGFB2, TGFBR2, TGFBR3, TGIF1, THAP12, THAP2, THRB, THSD7A, THUMPD3, TIA1, TIGIT, TJP1, TK2, TLCD5, TLK1, TMCC3, TMED5, TMED7, TMEM120B, TMEM131L, TMEM135, TMEM144, TMEM168, TMEM170A, TMEM170B, TMEM178B, TMEM200C, TMEM229A, TMEM263, TMEM268, TMEM273, TMEM33, TMEM38B, TMEM64, TMEM87B, TMOD1, TMOD2, TNFAIP3, TNFAIP6, TNFSF13B, TNIK, TNKS2, TNPO1, TNRC6A, TNRC6B, TNRC6C, TOP1, TOPBP1, TOX, TOX3, TPD52, TPM3, TPRG1, TPST1, TRABD2B, TRAPPC6B, TRDMT1, TRERF1, TRIB1, TRIM24, TRIM44, TRIM63, TRIOBP, TRMT5, TRPM3, TRPS1, TRRAP, TSHZ3, TSPAN12, TSPYL4, TTC33, TTC7B, TTLL7, TUSC2, TXLNG, TXNDC15, TXNRD1, UACA, UBA6, UBE2D1, UBE2D3, UBE2K, UBE2O, UBE2R2, UBL3, UBN2, UBR3, UHMK1, ULK2, UMAD1, UNC13A, UQCRFS1, USP24, USP30, USP31, USP46, USP5, USP53, USP6NL, UTP4, UVRAG, VAPA, VAPB, VCAN, VCP, VCPIP1, VDR, VEPH1, VGLL2, VGLL3, VKORC1L1, VMP1, VPS26A, VPS35, VPS37D, VRK3, VSNL1, VTI1B, WAC, WASF2, WASF3, WASL, WBP2, WBP4, WDFY1, WDFY2, WDR31, WDR33, WDR37, WEE1, WHAMM, WIPF2, WNK1, WNK3, WT1, WTAP, WWC2, XIAP, XKRX, XRCC5, XTBD1, XYLT1, YES1, YIPF4, YIPF6, YOD1, YTHDF3, YWHAG, ZBED3, ZBTB1, ZBTB11, ZBTB16, ZBTB18, ZBTB2, ZBTB34, ZBTB37, ZBTB43, ZBTB44, ZBTB9, ZC3H12B, ZC3H12C, ZC3H13, ZC3H6, ZC4H2, ZCCHC2, ZDBF2, ZEB1, ZFHX3, ZFHX4, ZHX1, ZIC1, ZIC4, ZIC5, ZKSCAN1, ZMYM2, ZNF225, ZNF226, ZNF23, ZNF267, ZNF274, ZNF280C, ZNF287, ZNF292, ZNF319, ZNF329, ZNF395, ZNF420, ZNF423, ZNF469, ZNF471, ZNF572, ZNF579, ZNF652, ZNF654, ZNF655, ZNF667, ZNF697, ZNF793, ZNF839, ZNHIT6, ZNRF2, ZNRF3, ZSCAN29
